Paper: PMC13561366
Source: Rummagene, which extracts columns of genes from supplementary tables. Genes are given as human symbols even where the study used another organism, and not in the table's order.

Column: pcbi.1014703.s006.docx-0-Gene_Name
Genes (10): RB1, MSH6, CHEK2, CDKN1B, MYC, TP53, TOP2A, TUBB6, GATA2, KAT6B
